Gene lists read by software from the paper's tables and supplementary files (Rummagene). Names were converted to human gene symbols, whatever the organism studied; row order is not kept.

Genes (66): ADAM23 AGER AMY1A ANGPTL4 APOE APOF ASPN CCL22 CD14 CD248 CHIT1 CHRDL2 CLIC1 CSK CST1 CST2 CTSB CTSF DKK3 DNAJA4 ENPP5 EPHB6 F10 F11 FCGR2A FCGR2B FCGR3B FER FN1 GFRA2 GNLY GPX1 GRN HP ICAM5 IGDCC4 IGFLR1 IL6R LPA LRP8 LY9 MIA MST1 NPPB NRP1 NTN4 PCSK9 PDAP1 PI3 PRSS22 RARRES1 REG4 RET ROBO1 SCARF2 SERPINA3 SERPINA4 SHANK3 SIRPA SPINK6 TCN2 TMEM106B TNFRSF1B UBE2I VEGFA WFIKKN2
Column: ACEL-24-e70065-s002.xlsx-Table_S3-Table_S3_Integration_of_significant_MR_of_pQTL_results_with_colocalization_on_lifespan_after_meta-analysis

Genes (65): ADAM23 AGER AMY1A ANGPTL4 APOE APOF ASPN CCL22 CD14 CD248 CHIT1 CHRDL2 CLIC1 CSK CST1 CST2 CTSB CTSF DKK3 DNAJA4 ENPP5 EPHB6 F10 F11 FCGR2B FCGR3B FER FN1 GFRA2 GNLY GPX1 GRN HP ICAM5 IGDCC4 IGFLR1 IL6R LPA LRP8 LY9 MIA MST1 NPPB NRP1 NTN4 PCSK9 PDAP1 PI3 PRSS22 RARRES1 REG4 RET ROBO1 SCARF2 SERPINA3 SERPINA4 SHANK3 SIRPA SPINK6 TCN2 TMEM106B TNFRSF1B UBE2I VEGFA WFIKKN2
Column: ACEL-24-e70065-s002.xlsx-Table_S3-Unnamed_2

Genes (12): AGER AGRN ANGPTL4 CTSB DNAJA4 GRN LPA LRP8 NPPB PDAP1 SCARF2 TMEM106B
Column: ACEL-24-e70065-s002.xlsx-Table_S6-Table_S6_Mediation_MR_results_of_cis-pQTLs_on_mediating_diseases_and_traits

Genes (90): ABHD16B ACYP2 ADD1 ALAS2 AP3B1 ARPC1A ATP2B1 B4GAT1 BECN1 BLK BLNK BLVRA C4B CCDC167 CCHCR1 CDAN1 CLN8 CNTD1 DAGLB DCAF4 DCLRE1B DDX19B DENND1B DYNC2I2 EXOC3L2 EZH1 FAM167A FAM53B FBXL3 FES FLT3LG FMNL3 FOXP3 FRMPD3 GART GPX4 GRK4 GRK6 H2AC6 HNRNPK HYKK IER3 IPPK IREB2 KALRN KANSL1 KCTD3 LBHD1 LCMT1 MAGI3 MAP1A MAP2K5 MARCHF8 MARS2 MED17 MLH3 MTCP1 NPIPB6 NRG1 NSG2 NTN5 PDAP1 PDK1 PRC1 PRMT5 PSMA4 PSMC3IP PSME2 PSRC1 RERE REV3L RNF13 S100B SAAL1 SAMM50 SARS1 SGCB SH3PXD2A SHE SRF SRFBP1 SS18L2 SWAP70 TATDN2 UBA7 UBC WARS1 ZFAND3 ZFP36L2 ZNRF3
Column: ACEL-24-e70065-s002.xlsx-Table_S7-Unnamed_1

Genes (90): ABHD16B ACYP2 ADD1 ALAS2 AP3B1 ARPC1A ATP2B1 B4GAT1 BECN1 BLK BLNK BLVRA C4B CCDC167 CCHCR1 CDAN1 CLN8 CNTD1 DAGLB DCAF4 DCLRE1B DDX19B DENND1B DYNC2I2 EZH1 FAM167A FAM53B FBXL3 FES FLT3LG FMNL3 FOXP3 FRMPD3 GART GPX4 GRK4 GRK6 H2AC6 HNRNPK HYKK IER3 IPPK IREB2 KALRN KANSL1 KCTD3 LBHD1 LCMT1 LOC124904411 MAGI3 MAP1A MAP2K5 MARCHF8 MARS2 MED17 MLH3 MTCP1 NPIPB6 NRG1 NSG2 NTN5 PDAP1 PDK1 PRC1 PRMT5 PSMA4 PSMC3IP PSME2 PSRC1 RERE REV3L RNF13 S100B SAAL1 SAMM50 SARS1 SGCB SH3PXD2A SHE SRF SRFBP1 SS18L2 SWAP70 TATDN2 UBA7 UBC WARS1 ZFAND3 ZFP36L2 ZNRF3
Column: ACEL-24-e70065-s002.xlsx-Table_S7-Unnamed_2

Genes (7): ADD1 BECN1 HYKK NRG1 NTN5 PDAP1 SRFBP1
Column: ACEL-24-e70065-s002.xlsx-Table_S8-Table_S8_Mediation_MR_results_of_cis-eQTLs_on_mediating_diseases_and_traits_Significant_cis-eQTL_on_66_mediators_for_lifespan; ACEL-24-e70065-s002.xlsx-Table_S8-Unnamed_1

Genes (11): APOE CSK CTSB CTSF DNAJA4 GRN HP LPA NPPB ROBO1 TMEM106B
Column: ACEL-24-e70065-s002.xlsx-Table_S9-Table_S9_Tissue_specific_analysis_of_multi-tissues_transcriptome_on_longevity_multi-tissue_MR_on_lifespan; ACEL-24-e70065-s002.xlsx-Table_S9-Unnamed_2

Paper: PMC12266772
